Source: Rummagene, which extracts columns of genes from supplementary tables. Genes are given as human symbols even where the study used another organism, and not in the table's order.

Genes (6): USP18 TRAF2 TP53 NLRP3 MAVS SYK
Column: fonc-12-1047177.nxml--Target_or_interacting_proteins
Caption: is unknown. Third, as an E3 ubiquitin ligase, TRIM31 can target many proteins ( **Table 1**)  The TRIM31 targets or interacting proteinsP53TSC1/TSC2TRAF2MAVSUSP18HBxNLRP3SYK

Paper: PMC9815508
